Gene lists read by software from the paper's tables and supplementary files (Rummagene). Names were converted to human gene symbols, whatever the organism studied; row order is not kept.

Genes (37): PLLP, PLPP4, PLXNB3, PNLIP, PNMA8B, POLG, POU3F1, PPFIBP1, PRKCB, PRKCQ, PTDSS1, PTN, PTPRE, PTPRG, PTPRK, PTPRN, PTPRZ1, PXDC1, QPCT, RAB31, RABGAP1L, RAMP1, RAP1GAP, RAPGEF3, RAPH1, RASA3, RCN1, REV3L, RGCC, RHOC, RLBP1, RNF144A, RSU1, RTKN, RUNX1T1, S100A1, S100A13
Column: Table_1.XLSX-S3-Unnamed_7
Caption: Pinson et al., 2021. Subsequently, we compiled a list of 822 microglia associated genes (**Supplementary Table 1A**)  Click here for additional data file

Genes (36): S100A16, SCG5, SCN3A, SCRG1, SDC3, SEMA3D, SEMA5A, SEMA5B, SEMA6A, SERINC5, SERPINE2, SH3BP4, SH3D19, SHC4, SIRT2, SLC1A1, SLC22A15, SLC22A17, SLC22A23, SLC35F1, SLC38A3, SLC7A3, SLITRK1, SLITRK2, SMOC1, SMOX, SNAP91, SNX1, SNX22, SORCS1, SORCS3, SOX10, SOX6, SOX8, SPON1, SPRED1
Column: Table_1.XLSX-S3-Unnamed_8
Caption: Pinson et al., 2021. Subsequently, we compiled a list of 822 microglia associated genes (**Supplementary Table 1A**)  Click here for additional data file

Genes (37): PGAP4, SLC9D1, SPRY1, SPRY4, SSTR1, ST8SIA3, STRN4, SULF2, SUSD5, SVIL, TAGLN2, TCEAL1, TCEAL3, TDRD7, TM7SF3, TMEM100, TMEM132B, TMEM163, TMEM167A, TMEM176A, TMEM176B, TMEM179, TMEM255A, TMEM255B, TMEM59L, TMEM63B, TNR, TOX3, TPM1, TRAF4, TRIB2, TRIL, TRIO, TSC22D1, TSPAN13, TSPAN3, TSPAN6
Column: Table_1.XLSX-S3-Unnamed_9
Caption: Pinson et al., 2021. Subsequently, we compiled a list of 822 microglia associated genes (**Supplementary Table 1A**)  Click here for additional data file

Genes (10): TSPYL4, TTR, TXNDC16, UGDH, UNC5C, USP24, VCAN, VLDLR, WSCD1, ZCCHC24
Column: Table_1.XLSX-S3-Unnamed_10
Caption: Pinson et al., 2021. Subsequently, we compiled a list of 822 microglia associated genes (**Supplementary Table 1A**)  Click here for additional data file

Genes (30): ABTB2, ARSB, BCAS1, BMP4, BRCA1, CD9, CDK14, CHD3, CHN2, CNP, CYFIP2, DYNLL1, DYNLL2, EDIL3, ENPP6, EPB41L2, FYN, GPR17, ITPR2, KAZN, LIMS2, MFSD2A, MPZL1, MYCL, MYRF, NCAM1, NEU4, NKX2-2, PAK4, PDCD4
Column: Table_1.XLSX-S3-Unnamed_11
Caption: Pinson et al., 2021. Subsequently, we compiled a list of 822 microglia associated genes (**Supplementary Table 1A**)  Click here for additional data file

Genes (19): PFN2, PHYHIPL, PPFIBP1, RINL, S100A1, S100B, SEZ6L, SIRT2, SLC1A1, SLC22A23, SLC27A3, SLC44A1, SUSD5, TIMP4, TNR, TNS3, TRIO, USP16, WASF1
Column: Table_1.XLSX-S3-Unnamed_12
Caption: Pinson et al., 2021. Subsequently, we compiled a list of 822 microglia associated genes (**Supplementary Table 1A**)  Click here for additional data file

Genes (7): CEMIP2, CNKSR3, IL23A, ITPR2, RRAS2, SEMA4D, TMEM163
Column: Table_1.XLSX-S3-Unnamed_13
Caption: Pinson et al., 2021. Subsequently, we compiled a list of 822 microglia associated genes (**Supplementary Table 1A**)  Click here for additional data file

Genes (5): CDKN1C, DOCK5, KLK6, NINJ2, RAB37
Column: Table_1.XLSX-S3-Unnamed_14
Caption: Pinson et al., 2021. Subsequently, we compiled a list of 822 microglia associated genes (**Supplementary Table 1A**)  Click here for additional data file

Genes (30): ABCA2, ACAP2, ACOT7, ADD1, ADD3, ADI1, ADIPOR2, ADO, AGAP1, AGPAT4, ANK3, ANKIB1, ANLN, ANO4, APBB1, APLP1, APOD, APP, ARAP2, ARC, ARHGAP23, ARID4B, ARPC1A, ARRDC3, ARSG, ASPA, ATP1B3, ATP6AP2, ATP8A1, LMTK1
Column: Table_1.XLSX-S3-Unnamed_15
Caption: Pinson et al., 2021. Subsequently, we compiled a list of 822 microglia associated genes (**Supplementary Table 1A**)  Click here for additional data file

Genes (35): B3GALT5, BCAR1, BCAS1, BIN1, BIRC2, BNIP3L, BPGM, CACNB4, CARHSP1, CCDC47, CCP110, CD82, CDC37L1, CDC42BPA, CDK19, CDR2L, CERS2, CFL2, CHN2, CLDN11, CLIC4, CLMN, CMTM5, CNP, CNTN2, CPD, CPM, CPOX, CRYAB, CSRP1, DBNDD2, DDR1, DEGS1, DENND5A, NR1I4
Column: Table_1.XLSX-S3-Unnamed_16
Caption: Pinson et al., 2021. Subsequently, we compiled a list of 822 microglia associated genes (**Supplementary Table 1A**)  Click here for additional data file

Genes (37): DESI1, DIP2A, DIXDC1, DLG1, DNAJB2, DNM3, DOCK1, DOCK10, DPY19L1, DPYSL2, DST, DUSP26, DUSP3, EDIL3, EFCAB14, EFHD1, EFNB3, EIF4H, ELAVL3, ELOVL1, ELOVL7, EMC10, EML1, ENDOD1, ENPP2, ENPP4, EPB41L3, EPHB1, EPS15, ERBIN, ERMN, ETV1, EVI2A, FA2H, FAM171B, FAM174A, RETREG1
Column: Table_1.XLSX-S3-Unnamed_17
Caption: Pinson et al., 2021. Subsequently, we compiled a list of 822 microglia associated genes (**Supplementary Table 1A**)  Click here for additional data file

Genes (37): ATOSA, FBXO7, FEZ1, FGFR2, FKBP1A, FNBP1, FRMD8, FRYL, FTH1, GAB1, GABARAPL2, GAMT, GATM, GDE1, GIT1, GJB1, GJC2, GJC3, GLOD4, GLRB, GLTP, GLUL, GNAI1, GNG11, GOLGA7, GPM6B, GPR37, GPX4, GRB14, GRM3, GSN, HAPLN2, HDAC11, HHIP, HSP90AA1, HSPA1A, HSPA1B
Column: Table_1.XLSX-S3-Unnamed_18
Caption: Pinson et al., 2021. Subsequently, we compiled a list of 822 microglia associated genes (**Supplementary Table 1A**)  Click here for additional data file

Genes (37): IL33, INF2, JAM3, JOSD2, JPH4, KAT2B, KAZN, KCNA1, KCNA6, KCNJ10, KCTD13, KCTD3, KIF1B, KIF21A, KLF13, KNDC1, LAMP1, LAP3, LGI3, LIMCH1, LITAF, LPAR1, LPGAT1, MAG, MAL, MAP1A, MAP6D1, MAP7, MAP7D1, MAPK8IP1, MAPT, MAST4, MBNL2, MBP, MCAM, MID1IP1, P3H4
Column: Table_1.XLSX-S3-Unnamed_19
Caption: Pinson et al., 2021. Subsequently, we compiled a list of 822 microglia associated genes (**Supplementary Table 1A**)  Click here for additional data file

Genes (35): MOBP, MOG, MTUS1, MYO6, MYRF, NDRG1, NFASC, NIPA1, NKAIN1, NPC1, NRBP2, NUDT4, OMG, OPALIN, OSBPL1A, OTUD7B, OXR1, PACS2, PAFAH1B1, PAK1, PALS1, PCBP4, PCDH9, PCNP, PDCD6IP, PDE4B, PDLIM2, PEX5L, PHGDH, PHLDB1, PHLPP1, PHYHIPL, PIM3, PIP4K2A, PLAAT3
Column: Table_1.XLSX-S3-Unnamed_20
Caption: Pinson et al., 2021. Subsequently, we compiled a list of 822 microglia associated genes (**Supplementary Table 1A**)  Click here for additional data file

Genes (37): CAVIN3, PLCL1, PLEKHA1, PLEKHB1, PLLP, PLP1, PLXNB3, PPP1R14A, PPP1R16B, PPP2R2A, PPP2R2C, PPP2R3A, PRDX1, PRKACB, PRKCZ, PRNP, PRR18, PRR5L, PSAT1, PTGDS, PTP4A1, PTPRD, QDPR, QKI, RALGDS, RAP1A, RCBTB1, REEP3, REEP5, RHOG, RHOU, RNF13, RNF130, RNF7, RTKN, RTN4, S1PR5
Column: Table_1.XLSX-S3-Unnamed_21
Caption: Pinson et al., 2021. Subsequently, we compiled a list of 822 microglia associated genes (**Supplementary Table 1A**)  Click here for additional data file

Genes (35): SBF1, SCARB2, SCCPDH, SCD5, SEC11C, SECISBP2L, SEMA6A, SEMA6D, SEPTIN4, SEPTIN7, SERINC5, SEZ6L2, SHROOM2, SIK3, SLAIN1, SLC12A2, SLC20A2, SLC24A2, SLC2A1, SLC38A2, SLC44A1, SLC48A1, SLC4A2, SLC6A6, SLC6A9, SLCO3A1, SLK, SMAD7, SMIM15, SNAPIN, SNX33, SORT1, SPOCK3, SPSB1, SRCIN1
Column: Table_1.XLSX-S3-Unnamed_22
Caption: Pinson et al., 2021. Subsequently, we compiled a list of 822 microglia associated genes (**Supplementary Table 1A**)  Click here for additional data file

Genes (35): CDC50A, STK39, STMN4, SYPL1, SYT11, SYTL2, TALDO1, TJP2, TM7SF3, TMBIM1, TMCC3, TMEFF1, TMEFF2, TMEM125, TMEM141, TMEM151A, TMEM229A, TMEM278, TMEM63A, TMEM9B, TMOD2, TNFAIP6, TPD52, TPPP, TPPP3, TPST1, TRIM59, TSC22D4, TSPAN2, TTLL7, TTYH2, TUBB4A, TULP4, TYRO3, UBL3
Column: Table_1.XLSX-S3-Unnamed_23
Caption: Pinson et al., 2021. Subsequently, we compiled a list of 822 microglia associated genes (**Supplementary Table 1A**)  Click here for additional data file

Genes (11): UNC5B, VBP1, VLDLR, VMP1, WNK1, WSCD1, YBX3, YPEL2, YWHAQ, ZDHHC20, ZDHHC9
Column: Table_1.XLSX-S3-Unnamed_24
Caption: Pinson et al., 2021. Subsequently, we compiled a list of 822 microglia associated genes (**Supplementary Table 1A**)  Click here for additional data file

Genes (28): ATF3, BMP2, C1QB, C3AR1, C5AR1, CCL2, CCL3, CD14, CD68, CH25H, EVI2B, FOS, GPNMB, GPR183, GPR65, GPR84, HK3, IL16, JUNB, LPL, LY86, MILR1, MSR1, NCF4, NLRP3, PLAU, SLC15A3, SPP1
Column: Table_1.XLSX-S5A-Table_S5A_P5-_Uncategorized_microglia_associated_genes_dysregulated_by_ethanol_exposure_in_the_cerebellum
Caption: Pinson et al., 2021. Subsequently, we compiled a list of 822 microglia associated genes (**Supplementary Table 1A**)  Click here for additional data file

Genes (32): ADRB2, ARHGAP25, ARHGAP30, BHLHE41, BLNK, C1QA, C1QC, CCR5, CD84, F13A1, FCER1G, HAVCR2, IRF8, ITGB2, LCP2, LPXN, LYVE1, MYLIP, NCF1, NFKBIZ, PTPN6, RENBP, SERPINB8, SOCS3, TIFAB, TLR2, TLR7, TRIM47, TYROBP, UAP1L1, VAV1, ZFP36
Column: Table_1.XLSX-S5A-Unnamed_3
Caption: Pinson et al., 2021. Subsequently, we compiled a list of 822 microglia associated genes (**Supplementary Table 1A**)  Click here for additional data file

Genes (33): ABCA1, AIM2, APBB1IP, ARHGAP4, BTG2, CEBPA, CFP, CITED2, CORO1A, CST3, CTSB, CTSZ, CYBA, DOCK10, FERMT3, HERPUD1, IER3, KLF6, KLHL6, LAIR1, LGMN, LPAR6, MAML1, MAP3K14, MPEG1, MYD88, NCF2, NFAM1, NFKBIA, NRROS, PLCG2, SBNO2, TMEM106A
Column: Table_1.XLSX-S5A-Unnamed_6
Caption: Pinson et al., 2021. Subsequently, we compiled a list of 822 microglia associated genes (**Supplementary Table 1A**)  Click here for additional data file

Genes (35): AKAP13, ARRB2, ATF4, BTG1, CCDC9, CTSA, CTSD, CTSL, CTTNBP2NL, EDEM1, ELMO1, GNG10, GRN, HEXB, LPIN2, MTUS1, NPL, PAG1, PIK3CD, PLAGL2, PLEK, PLOD3, PTPN1, RHOB, RIN2, SAT1, SCOC, SFT2D1, SRSF5, TAGAP, TMSB4X, TRIB1, TSPAN14, VCAN, ZFAND5
Column: Table_1.XLSX-S5A-Unnamed_9
Caption: Pinson et al., 2021. Subsequently, we compiled a list of 822 microglia associated genes (**Supplementary Table 1A**)  Click here for additional data file

Genes (34): BLVRA, CD34, CD36, CRYL1, CSF1R, CSF3R, CTSH, DHDH, ENG, FMNL3, GPR34, HFE, HVCN1, IFNGR1, IRAK4, ITGB5, LMO2, LPCAT2, OLFML3, P2RX7, P2RY12, PACSIN2, POLA1, PPP1R15A, SELPLG, SGSH, SHCBP1, SIPA1, SLC16A6, SLC29A3, SLC2A5, SLC7A8, SMAD3, TUBB6
Column: Table_1.XLSX-S5A-Unnamed_12
Caption: Pinson et al., 2021. Subsequently, we compiled a list of 822 microglia associated genes (**Supplementary Table 1A**)  Click here for additional data file

Genes (29): ALOX5AP, ANG, ATF3, BIN2, C1QA, C3AR1, C5AR1, CCL3, CCR5, CD14, CD84, CSF2RB, CYTH4, EVI2B, FCGR2B, FYB1, GPR183, ICAM1, IGSF6, IL16, ITGAM, ITGB2, MILR1, MSR1, PIK3R5, SPP1, TIFAB, TIPE2, ZFP36
Column: Table_1.XLSX-S5B-Table_S5B_P6_Uncategorized_microglia_associated_genes_dysregulated_by_ethanol_exposure_in_the_cerebellum
Caption: Pinson et al., 2021. Subsequently, we compiled a list of 822 microglia associated genes (**Supplementary Table 1A**)  Click here for additional data file

Genes (34): AHR, APOBEC1, C1QB, C1QC, CD53, CD68, CDKN1A, CFP, CYBA, FCER1G, FCGR1A, HERPUD1, HK3, HPGDS, KLF6, KLHL6, LCP2, MPEG1, MRC1, MYD88, MYLIP, NCF1, NCKAP1L, NFAM1, P2RY13, PLCG2, PTPN6, REL, SERPINB8, TBXAS1, TMEM106A, TREM2, TRIM47, ZNF568
Column: Table_1.XLSX-S5B-Unnamed_3
Caption: Pinson et al., 2021. Subsequently, we compiled a list of 822 microglia associated genes (**Supplementary Table 1A**)  Click here for additional data file

Genes (33): ARPC1B, ATF4, BHLHE41, CERK, CRYL1, DDX3X, DOCK10, ENG, FRMD4A, LMO2, MAML1, MAN1C1, MAPKAPK2, MORC3, NFE2L2, OSBPL11, PALD1, PLAGL2, PLEK, PLOD3, RAB11FIP5, RAB3IL1, RENBP, RGS2, SLC16A6, SLC38A6, SNX5, SPTY2D1, TAGAP, TGFBR2, TXNIP, UAP1L1, UBC
Column: Table_1.XLSX-S5B-Unnamed_6
Caption: Pinson et al., 2021. Subsequently, we compiled a list of 822 microglia associated genes (**Supplementary Table 1A**)  Click here for additional data file

Genes (12): CCR5, CSF1R, CST3, CTTNBP2NL, GPR34, HEXB, LAIR1, OLFML3, P2RY12, RHOB, SLC2A5, SMAD3
Column: Table_1.XLSX-S5C-Table_S5C_P5_Categorized_microglia_associated_genes_dysregulated_by_ethanol_exposure_in_the_cerebellum
Caption: Pinson et al., 2021. Subsequently, we compiled a list of 822 microglia associated genes (**Supplementary Table 1A**)  Click here for additional data file

Genes (15): CCL2, CD68, CFP, CTSA, CTSB, CTSD, CTSL, CTSZ, GPNMB, GRN, LPL, MSR1, SPP1, TLR2, TYROBP
Column: Table_1.XLSX-S5C-Unnamed_3
Caption: Pinson et al., 2021. Subsequently, we compiled a list of 822 microglia associated genes (**Supplementary Table 1A**)  Click here for additional data file

Genes (5): CCR5, HPGDS, P2RY13, RAB3IL1, TGFBR2
Column: Table_1.XLSX-S5D-Table_S5D_P6_Categorized_microglia_associated_genes_dysregulated_by_ethanol_exposure_in_the_cerebellum
Caption: Pinson et al., 2021. Subsequently, we compiled a list of 822 microglia associated genes (**Supplementary Table 1A**)  Click here for additional data file

Genes (5): CD68, CFP, MSR1, SPP1, TREM2
Column: Table_1.XLSX-S5D-Unnamed_3
Caption: Pinson et al., 2021. Subsequently, we compiled a list of 822 microglia associated genes (**Supplementary Table 1A**)  Click here for additional data file

Genes (23): BAZ2A, CALU, CARS1, CD63, CDC42SE1, CTSA, DEDD, DNAJC14, IARS1, IL33, LRRC41, NIPBL, PDGFRB, PLIN2, PNPLA8, PRDM2, PSPC1, RALB, RORA, SLC40A1, UBE2F, VCL, WDSUB1
Column: Table_1.XLSX-S6A-Table_S6A_P5-_Categorized_astrocyte_associated_genes_dysregulated_by_ethanol_exposure_in_the_cerebellum
Caption: Pinson et al., 2021. Subsequently, we compiled a list of 822 microglia associated genes (**Supplementary Table 1A**)  Click here for additional data file

Genes (26): AHCYL1, APLN, ATF3, CD44, CH25H, CSF1, CTSH, FAS, FCER1G, FLOT1, GFAP, GPNMB, HAVCR2, HMGCS1, IQGAP1, IRF9, JUNB, LGALS1, LGALS3, NFASC, OSMR, PARP3, PLEK, SH3BP2, STAT3, ZNFX1
Column: Table_1.XLSX-S6A-Unnamed_3
Caption: Pinson et al., 2021. Subsequently, we compiled a list of 822 microglia associated genes (**Supplementary Table 1A**)  Click here for additional data file

Genes (9): COBL, LAMA4, S1PR1, THBS4, TMEM185B, TMEM229A, TMEM41B, TOM1L1, WDR17
Column: Table_1.XLSX-S6A-Unnamed_6
Caption: Pinson et al., 2021. Subsequently, we compiled a list of 822 microglia associated genes (**Supplementary Table 1A**)  Click here for additional data file

Genes (13): CARS1, DEDD, DNAJC14, DPH2, IARS1, NFE2L2, PRDM2, PSMD2, SLC40A1, SNX33, TSC22D1, WASF3, YKT6
Column: Table_1.XLSX-S6B-Table_S6B_P6-_Categorized_astrocyte_associated_genes_dysregulated_by_ethanol_exposure_in_the_cerebellum
Caption: Pinson et al., 2021. Subsequently, we compiled a list of 822 microglia associated genes (**Supplementary Table 1A**)  Click here for additional data file

Genes (15): ATF3, CD44, CDKN1A, CSF1, CYB5R3, FCER1G, GFAP, INSIG1, IQGAP1, LGALS3, NFIL3, PARP9, PLEK, SH3BP2, ZNFX1
Column: Table_1.XLSX-S6B-Unnamed_3
Caption: Pinson et al., 2021. Subsequently, we compiled a list of 822 microglia associated genes (**Supplementary Table 1A**)  Click here for additional data file

Genes (5): SENP8, TMEM185B, TMEM229A, TMEM41B, TSC22D1
Column: Table_1.XLSX-S6B-Unnamed_6
Caption: Pinson et al., 2021. Subsequently, we compiled a list of 822 microglia associated genes (**Supplementary Table 1A**)  Click here for additional data file

Genes (58): ABCG1, ADORA1, AGPAT5, ALCAM, ASCL1, BCAN, BCAS1, CAV1, CD9, CDH11, CHST11, COBL, DDAH1, DPP6, FAM3C, GGH, GPCPD1, GPNMB, GPR17, GPT2, HES5, IFIT2, KBTBD11, KLHL13, LIMS2, LMCD1, LRRC8D, MFSD2A, MMP15, MMP2, MYO10, MYT1, NEU4, P2RX7, PCDH20, PHLDA1, PID1, PRKCB, RLBP1, S100A1, S100A13, SCRG1, SEMA3D, SEMA5B, SLC35F1, SMOX, SORCS1, SUSD5, SVIL, TM7SF3, TMEM100, TNR, TPM1, TRIL, TRIO, TSPAN13, VCAN, VLDLR
Column: Table_1.XLSX-S7A-Table_S7A_P5-_Categorized_oligodendrocyte_lineage_associated_genes_dysregulated_by_ethanol_exposure_in_the_cerebellum
Caption: Pinson et al., 2021. Subsequently, we compiled a list of 822 microglia associated genes (**Supplementary Table 1A**)  Click here for additional data file

Genes (15): BCAS1, BMP4, CARD16, CD9, CNP, GPR17, LIMS2, MFSD2A, NEU4, PHYHIPL, S100A1, SIRT2, SUSD5, TIMP4, TRIO
Column: Table_1.XLSX-S7A-Unnamed_3
Caption: Pinson et al., 2021. Subsequently, we compiled a list of 822 microglia associated genes (**Supplementary Table 1A**)  Click here for additional data file

Genes (43): ADD1, AGPAT4, APBB1, APOD, ARRDC3, BCAS1, CDC37L1, CFL2, CNP, CSRP1, DBNDD2, DDR1, DESI1, DOCK10, DPY19L1, FTH1, GAMT, GATM, GRB14, IL33, KIF1B, LPAR1, MAP7, MTUS1, NFASC, NPC1, PHLPP1, PHYHIPL, PRR18, PTP4A1, RALGDS, RTN4, SCD5, SLC38A2, SPOCK3, SYT11, TJP2, TM7SF3, TMEFF1, TMEM229A, TNFAIP6, TSC22D4, VLDLR
Column: Table_1.XLSX-S7A-Unnamed_7
Caption: Pinson et al., 2021. Subsequently, we compiled a list of 822 microglia associated genes (**Supplementary Table 1A**)  Click here for additional data file

Genes (31): ABCG1, ADORA1, AGPAT5, ARL2BP, BCAN, BCAS1, FBXO7, GPCPD1, GPT2, HES5, KBTBD11, LINGO3, LRRC8D, MAP3K1, PCDHB9, RAB31, RAPGEF3, RASA3, RSU1, SDC3, SERINC5, SH3BP4, SLC35F1, SLC7A3, SNX22, SORCS1, TM7SF3, TMEM176A, TRIL, TSC22D1, VLDLR
Column: Table_1.XLSX-S7B-Table_S7B_P6-_Categorized_oligodendrocyte_lineage_associated_genes_dysregulated_by_ethanol_exposure_in_the_cerebellum
Caption: Pinson et al., 2021. Subsequently, we compiled a list of 822 microglia associated genes (**Supplementary Table 1A**)  Click here for additional data file

Genes (23): AGAP1, APOD, ARRDC3, BCAR1, BCAS1, CFL2, DOCK10, FBXO7, FRMD8, MID1IP1, NIPA1, PPP2R2C, PSAT1, RTN4, SEPTIN4, SERINC5, SLC38A2, SLC44A1, SLC6A6, TM7SF3, TMEM229A, TTYH2, VLDLR
Column: Table_1.XLSX-S7B-Unnamed_8
Caption: Pinson et al., 2021. Subsequently, we compiled a list of 822 microglia associated genes (**Supplementary Table 1A**)  Click here for additional data file

Paper: PMC10062483 (part 2 of 2)
